Paper: PMC10361959 (part 3 of 3)
Gene lists read by software from the paper's tables and supplementary files (Rummagene). Names were converted to human gene symbols, whatever the organism studied; row order is not kept.

Column: 41419_2023_5985_MOESM1_ESM.pdf-1409-CTD-2339L15_3
Caption: SEs in S18 cells and 819 distal active SEs in S26 cells (Supplementary Fig. **S1A**)  Supplementary Materials
Genes (7): GCHFR, SPINT1, CHAC1, ITPKA, NDUFAF1, EHD4, OIP5

Column: 41419_2023_5985_MOESM1_ESM.pdf-1424-VWA9
Caption: SEs in S18 cells and 819 distal active SEs in S26 cells (Supplementary Fig. **S1A**)  Supplementary Materials
Genes (10): NR2E3, PSTPIP1, DENND4A, PKM, CTXND1, INTS14, DIS3L, MESP1, ETFA, RLBP1

Column: 41419_2023_5985_MOESM1_ESM.pdf-1430-UBL7
Caption: SEs in S18 cells and 819 distal active SEs in S26 cells (Supplementary Fig. **S1A**)  Supplementary Materials
Genes (12): UBE2Q2, NR2E3, PCSK6, FAH, UBL7, PARP6, ETFA, TARS3, CD276, TM6SF1, PKM, REC114

Column: 41419_2023_5985_MOESM1_ESM.pdf-1456-MIR4721
Caption: SEs in S18 cells and 819 distal active SEs in S26 cells (Supplementary Fig. **S1A**)  Supplementary Materials
Genes (10): ZNF688, NPIPB11, PHKB, CDIPT, DRC4, TAOK2, TLCD3B, MAPK3, WWP2, CFAP119

Column: 41419_2023_5985_MOESM1_ESM.pdf-1462-BEAN1-AS1
Caption: SEs in S18 cells and 819 distal active SEs in S26 cells (Supplementary Fig. **S1A**)  Supplementary Materials
Genes (8): SLC7A6OS, CTCF, TRADD, UTP4, DPEP3, ATP6V0D1, THAP11, EXOC3L1

Column: 41419_2023_5985_MOESM1_ESM.pdf-1467-CTD-3035K23_7
Caption: SEs in S18 cells and 819 distal active SEs in S26 cells (Supplementary Fig. **S1A**)  Supplementary Materials
Genes (8): SMYD4, SERPINF2, LSM12, RAB34, SLC35G6, ELP5, SERPINF1, OVCA2

Column: 41419_2023_5985_MOESM1_ESM.pdf-1469-RP1-161P9_5
Caption: SEs in S18 cells and 819 distal active SEs in S26 cells (Supplementary Fig. **S1A**)  Supplementary Materials
Genes (8): NDEL1, TAC4, ASPA, RAB34, GGT6, ADAM11, CYB5D2, ITGAE

Column: 41419_2023_5985_MOESM1_ESM.pdf-1470-MED11
Caption: SEs in S18 cells and 819 distal active SEs in S26 cells (Supplementary Fig. **S1A**)  Supplementary Materials
Genes (8): TM4SF5, MED11, GP1BA, ZNF594, SLC52A1, SLC25A11, WSCD1, RABEP1

Column: 41419_2023_5985_MOESM1_ESM.pdf-1471-WSCD1
Caption: SEs in S18 cells and 819 distal active SEs in S26 cells (Supplementary Fig. **S1A**)  Supplementary Materials
Genes (7): KIAA0753, CLEC10A, ELP5, MED31, TEKT1, SLC2A4, RNASEK

Column: 41419_2023_5985_MOESM1_ESM.pdf-1472-SLC2A4
Caption: SEs in S18 cells and 819 distal active SEs in S26 cells (Supplementary Fig. **S1A**)  Supplementary Materials
Genes (9): LRRC75A, SLFN14, PEMT, POLDIP2, GUCY2D, KCTD11, SLC35G6, SENP3, EIF4A1

Column: 41419_2023_5985_MOESM1_ESM.pdf-1473-GUCY2D
Caption: SEs in S18 cells and 819 distal active SEs in S26 cells (Supplementary Fig. **S1A**)  Supplementary Materials
Genes (8): TMEM220, MYH8, AURKB, NTN1, MYH10, DHRS7C, NDEL1, BORCS6

Column: 41419_2023_5985_MOESM1_ESM.pdf-1490-CTC-507E2_2
Caption: SEs in S18 cells and 819 distal active SEs in S26 cells (Supplementary Fig. **S1A**)  Supplementary Materials
Genes (7): CCL14, MAP3K14, INTS2, AATF, MTMR4, TOB1, DBF4B

Column: 41419_2023_5985_MOESM1_ESM.pdf-1493-THRA
Caption: SEs in S18 cells and 819 distal active SEs in S26 cells (Supplementary Fig. **S1A**)  Supplementary Materials
Genes (13): KRTAP4-3, THRA, KIF18B, RSAD1, KRTAP4-11, MYCBPAP, EIF1, CYB561, TRIM37, WIPF2, PRR15L, TOP2A, HEXD

Column: 41419_2023_5985_MOESM1_ESM.pdf-1494-RP5-1028K7_1
Caption: SEs in S18 cells and 819 distal active SEs in S26 cells (Supplementary Fig. **S1A**)  Supplementary Materials
Genes (13): ANKRD40CL, KRT19, KRTAP4-3, DHX58, KRT32, KRT23, KRTAP4-8, NARF, KRTAP9-4, KIF18B, ZNF385C, KRTAP4-11, SMARCE1

Column: 41419_2023_5985_MOESM1_ESM.pdf-1497-CTC-296K1_4
Caption: SEs in S18 cells and 819 distal active SEs in S26 cells (Supplementary Fig. **S1A**)  Supplementary Materials
Genes (10): CCDC47, SRSF1, INTS2, NARF, DUS1L, JPT1, RNF213, GJC1, C1QL1, MAP3K14

Column: 41419_2023_5985_MOESM1_ESM.pdf-1498-RP11-342K2_1
Caption: SEs in S18 cells and 819 distal active SEs in S26 cells (Supplementary Fig. **S1A**)  Supplementary Materials
Genes (10): MTMR4, CDK5RAP3, HEXD, PSMC5, RNF43, STXBP4, COPZ2, SRSF1, ARSG, PRR15L

Column: 41419_2023_5985_MOESM1_ESM.pdf-1505-CTD-2006K23_1
Caption: SEs in S18 cells and 819 distal active SEs in S26 cells (Supplementary Fig. **S1A**)  Supplementary Materials
Genes (10): ARMC7, CD7, DUS1L, EVPL, ACOX1, SLC16A3, FBF1, SGSH, MYADML2, NARF

Column: 41419_2023_5985_MOESM1_ESM.pdf-1509-RP11-162A12_2
Caption: SEs in S18 cells and 819 distal active SEs in S26 cells (Supplementary Fig. **S1A**)  Supplementary Materials
Genes (10): ARID3A, FSTL3, ZNF134, FAM174C, MIER2, ARHGAP45, B3GNT3, EEF2, CIMAP1D, POLR2E

Column: 41419_2023_5985_MOESM1_ESM.pdf-1512-MIR519A1
Caption: SEs in S18 cells and 819 distal active SEs in S26 cells (Supplementary Fig. **S1A**)  Supplementary Materials
Genes (11): NOSIP, RPS28, SIGLEC11, FARSA, GDF15, DACT3, ATG4D, PSG9, ZNF254, ZNF431, CDC42EP5

Column: 41419_2023_5985_MOESM1_ESM.pdf-1513-CCDC159
Caption: SEs in S18 cells and 819 distal active SEs in S26 cells (Supplementary Fig. **S1A**)  Supplementary Materials
Genes (12): TTC9B, GIPC3, PPP1R15A, KCNN4, USE1, LYL1, ZSWIM4, DAND5, FAM32A, SWSAP1, GADD45B, FBXO46

Column: 41419_2023_5985_MOESM1_ESM.pdf-1515-CTC-265F19_1
Caption: SEs in S18 cells and 819 distal active SEs in S26 cells (Supplementary Fig. **S1A**)  Supplementary Materials
Genes (13): IQCN, GIPC3, OR10H5, CELF5, BCAT2, FBXO46, ZNRF4, NOSIP, THOP1, FZR1, NCLN, ZSWIM4, ZNF77

Column: 41419_2023_5985_MOESM1_ESM.pdf-1516-GIPC3
Caption: SEs in S18 cells and 819 distal active SEs in S26 cells (Supplementary Fig. **S1A**)  Supplementary Materials
Genes (14): RASAL3, LGALS14, KEAP1, ATP13A1, DKKL1, TNPO2, KCNN4, MAP2K2, SHISA7, EEF2, PRR22, SDHAF1, OR7G2, OPA3

Column: 41419_2023_5985_MOESM1_ESM.pdf-1518-CTC-510F12_4
Caption: SEs in S18 cells and 819 distal active SEs in S26 cells (Supplementary Fig. **S1A**)  Supplementary Materials
Genes (11): USHBP1, GARRE1, DPP9, LILRB2, SLC25A23, ARHGAP33, TTC9B, CEACAM8, CNFN, C5AR2, LENG1

Column: 41419_2023_5985_MOESM1_ESM.pdf-1519-CTB-33G10_6
Caption: SEs in S18 cells and 819 distal active SEs in S26 cells (Supplementary Fig. **S1A**)  Supplementary Materials
Genes (12): ZNF134, SLC25A23, KIR2DL3, GTF2F1, SAFB2, KHSRP, IQCN, LILRA5, SLC25A41, ZNRF4, LENG9, A1BG

Column: 41419_2023_5985_MOESM1_ESM.pdf-1522-OR7E25P
Caption: SEs in S18 cells and 819 distal active SEs in S26 cells (Supplementary Fig. **S1A**)  Supplementary Materials
Genes (11): ZNF121, RAVER1, TEX101, SWSAP1, LSM4, CNFN, GTPBP3, ZNF559-ZNF177, ATG4D, NR2C2AP, SLC27A5

Column: 41419_2023_5985_MOESM1_ESM.pdf-1523-ZNF14
Caption: SEs in S18 cells and 819 distal active SEs in S26 cells (Supplementary Fig. **S1A**)  Supplementary Materials
Genes (11): ZNF844, FBXO46, CADM4, PRKCSH, GRAMD1A, CCDC159, NR2C2AP, PLPPR2, CGB2, ZNF700, ZNF507

Column: 41419_2023_5985_MOESM1_ESM.pdf-1524-CTD-2666L21_1
Caption: SEs in S18 cells and 819 distal active SEs in S26 cells (Supplementary Fig. **S1A**)  Supplementary Materials
Genes (10): GDF15, VSIG10L, HOOK2, PSG9, ZNF85, LGALS14, LENG9, ZNF563, MZF1, MAST1

Column: 41419_2023_5985_MOESM1_ESM.pdf-1526-TMEM150B
Caption: SEs in S18 cells and 819 distal active SEs in S26 cells (Supplementary Fig. **S1A**)  Supplementary Materials
Genes (9): DKKL1, PLEKHF1, PODNL1, ZNF582, GMIP, LILRA5, LYL1, ZNF83, CACNA1A

Column: 41419_2023_5985_MOESM1_ESM.pdf-1528-HSH2D
Caption: SEs in S18 cells and 819 distal active SEs in S26 cells (Supplementary Fig. **S1A**)  Supplementary Materials
Genes (11): PAK4, COLGALT1, FAM32A, USHBP1, C19orf84, USE1, DYRK1B, ZNF134, FBXO46, ZNF792, GTPBP3

Column: 41419_2023_5985_MOESM1_ESM.pdf-1529-CTD-3149D2_4
Caption: SEs in S18 cells and 819 distal active SEs in S26 cells (Supplementary Fig. **S1A**)  Supplementary Materials
Genes (11): RAB3A, ZBTB32, FKBP8, NR2C2AP, B3GNT3, LENG1, SUGP2, MZF1, GDF15, RASIP1, LSM4

Column: 41419_2023_5985_MOESM1_ESM.pdf-1530-NR2C2AP
Caption: SEs in S18 cells and 819 distal active SEs in S26 cells (Supplementary Fig. **S1A**)  Supplementary Materials
Genes (13): ZNF254, TARM1, ZNF599, FXYD5, PNMA8A, NR2C2AP, PSENEN, CACNG8, ARHGAP33, PSG9, DPY19L3, AP2S1, CCDC97

Column: 41419_2023_5985_MOESM1_ESM.pdf-1531-MIR6799
Caption: SEs in S18 cells and 819 distal active SEs in S26 cells (Supplementary Fig. **S1A**)  Supplementary Materials
Genes (14): CGB2, ZNF723, BCAT2, U2AF2, ATP13A1, DPY19L3, TMEM147, C19orf33, CEACAM20, GMIP, ZNF428, PPP1R15A, WDR62, PAK4

Column: 41419_2023_5985_MOESM1_ESM.pdf-1533-UQCRFS1
Caption: SEs in S18 cells and 819 distal active SEs in S26 cells (Supplementary Fig. **S1A**)  Supplementary Materials
Genes (9): PLEKHF1, IGLON5, SDHAF1, SELENOV, URI1, NLRP13, POP4, TARM1, ZNF585A

Column: 41419_2023_5985_MOESM1_ESM.pdf-1534-CTC-523E23_1
Caption: SEs in S18 cells and 819 distal active SEs in S26 cells (Supplementary Fig. **S1A**)  Supplementary Materials
Genes (12): TEX101, ZNF850, ZNF507, LGALS4, SLC27A5, LGALS7, VSIG10L, DYRK1B, CATSPERG, C19orf47, LILRB2, C19orf33

Column: 41419_2023_5985_MOESM1_ESM.pdf-1537-A1BG
Caption: SEs in S18 cells and 819 distal active SEs in S26 cells (Supplementary Fig. **S1A**)  Supplementary Materials
Genes (6): PSENEN, ARHGAP33, WDR62, ZBTB32, PRODH2, LRFN3

Column: 41419_2023_5985_MOESM1_ESM.pdf-1538-WDR62
Caption: SEs in S18 cells and 819 distal active SEs in S26 cells (Supplementary Fig. **S1A**)  Supplementary Materials
Genes (8): ZNF382, ZNF850, ZNF428, ZNF585A, ZNF234, ZNF446, ZNF146, COX7A1

Column: 41419_2023_5985_MOESM1_ESM.pdf-1540-SIGLEC7
Caption: SEs in S18 cells and 819 distal active SEs in S26 cells (Supplementary Fig. **S1A**)  Supplementary Materials
Genes (13): NDUFA3, B3GNT8, SULT2B1, IGLON5, CATSPERG, C19orf33, NAT14, VN1R4, IGFL2, SPINT2, OPA3, PRR19, MYBPC2

Column: 41419_2023_5985_MOESM1_ESM.pdf-1542-LILRB2
Caption: SEs in S18 cells and 819 distal active SEs in S26 cells (Supplementary Fig. **S1A**)  Supplementary Materials
Genes (8): LGALS14, DYRK1B, IGLON5, ACP7, PLA2G4C, SYCN, SELENOV, VSIG10L

Column: 41419_2023_5985_MOESM1_ESM.pdf-1543-LILRA1
Caption: SEs in S18 cells and 819 distal active SEs in S26 cells (Supplementary Fig. **S1A**)  Supplementary Materials
Genes (15): LENG1, TTC9B, IGLON5, CACNG6, JOSD2, LILRB2, SIGLEC7, XRCC1, ISOC2, ODAD1, VSIG10L, BCAT2, SCAF1, SLC8A2, ALDH16A1

Column: 41419_2023_5985_MOESM1_ESM.pdf-1544-CTB-129P6_4
Caption: SEs in S18 cells and 819 distal active SEs in S26 cells (Supplementary Fig. **S1A**)  Supplementary Materials
Genes (12): AXL, MYBPC2, SCAF1, IGFL2, LILRB2, ERCC2, CEACAM6, ZNF234, RASIP1, SLC8A2, LENG9, ZNF580

Column: 41419_2023_5985_MOESM1_ESM.pdf-1545-BCAT2
Caption: SEs in S18 cells and 819 distal active SEs in S26 cells (Supplementary Fig. **S1A**)  Supplementary Materials
Genes (13): A1BG, CEACAM21, MYBPC2, NAT14, NOSIP, CCDC97, B3GNT8, DKKL1, LILRA5, AXL, EGLN2, PPP1R15A, CGB2

Column: 41419_2023_5985_MOESM1_ESM.pdf-1546-RABAC1
Caption: SEs in S18 cells and 819 distal active SEs in S26 cells (Supplementary Fig. **S1A**)  Supplementary Materials
Genes (15): PSG1, TEX101, DEDD2, XRCC1, GRIK5, SLC8A2, CEACAM20, C19orf84, JOSD2, ZNF428, RABAC1, MBOAT7, ZNF234, CGB2, ALDH16A1

Column: 41419_2023_5985_MOESM1_ESM.pdf-1549-CTC-444N24_11
Caption: SEs in S18 cells and 819 distal active SEs in S26 cells (Supplementary Fig. **S1A**)  Supplementary Materials
Genes (12): ZNF175, C19orf84, IGLON5, SULT2B1, DKKL1, KDELR1, MZF1, LENG9, SIGLEC6, NAT14, NOSIP, FCAR

Column: 41419_2023_5985_MOESM1_ESM.pdf-1550-ZNF175
Caption: SEs in S18 cells and 819 distal active SEs in S26 cells (Supplementary Fig. **S1A**)  Supplementary Materials
Genes (11): ZSCAN1, KIR2DL3, LILRB4, LENG9, NLRP13, GARIN5B, CDC42EP5, SHISA7, U2AF2, FERMT1, SOX12

Column: 41419_2023_5985_MOESM1_ESM.pdf-1555-SSTR4
Caption: SEs in S18 cells and 819 distal active SEs in S26 cells (Supplementary Fig. **S1A**)  Supplementary Materials
Genes (10): SACK1D, ENTPD6, E2F1, MCTS2, NANP, POFUT1, WFDC10B, APMAP, COX4I2, ASXL1

Column: 41419_2023_5985_MOESM1_ESM.pdf-1557-DEFB124
Caption: SEs in S18 cells and 819 distal active SEs in S26 cells (Supplementary Fig. **S1A**)  Supplementary Materials
Genes (5): COX4I2, POFUT1, DEFB124, MCTS2, XKR7

Column: 41419_2023_5985_MOESM1_ESM.pdf-1558-MIR1825
Caption: SEs in S18 cells and 819 distal active SEs in S26 cells (Supplementary Fig. **S1A**)  Supplementary Materials
Genes (7): OGFR, SEMG1, GDAP1L1, PIGT, ASXL1, KIF3B, BPIFB2

Column: 41419_2023_5985_MOESM1_ESM.pdf-1582-TRPM2-AS
Caption: SEs in S18 cells and 819 distal active SEs in S26 cells (Supplementary Fig. **S1A**)  Supplementary Materials
Genes (10): AIRE, SON, KCNE1, ITSN1, KRTAP12-4, C21orf58, MRPS6, FAM3B, YBEY, KCNE2

Column: 41419_2023_5985_MOESM1_ESM.pdf-1596-DUSP18
Caption: SEs in S18 cells and 819 distal active SEs in S26 cells (Supplementary Fig. **S1A**)  Supplementary Materials
Genes (13): MYH9, MPST, SIRAL2, C1QTNF6, CDC42EP1, DDX17, DUSP18, MIEF1, EIF3D, TAB1, ELFN2, MCM5, CSNK1E

Column: 41419_2023_5985_MOESM1_ESM.pdf-1597-MTND1P10
Caption: SEs in S18 cells and 819 distal active SEs in S26 cells (Supplementary Fig. **S1A**)  Supplementary Materials
Genes (7): TAB1, CIMIP4, MYH9, MORC2, RNF185, HMOX1, TTLL8

Column: 41419_2023_5985_MOESM1_ESM.pdf-1602-CTA-384D8_31
Caption: SEs in S18 cells and 819 distal active SEs in S26 cells (Supplementary Fig. **S1A**)  Supplementary Materials
Genes (9): MIOX, DDX17, ANKRD54, SCO2, SYNGR1, TAB1, ATF4, CSNK1E, MIEF1

Column: 41419_2023_5985_MOESM1_ESM.pdf-1604-AccID
Caption: SEs in S18 cells and 819 distal active SEs in S26 cells (Supplementary Fig. **S1A**)  Supplementary Materials
Genes (22): KRT81, PTPN22, H3C8, VWA5A, ZNF594, IL6, TMEM171, IFT46, NAV3, CACNG6, CES3, PCDHA10, ANO2, SARDH, FYN, WIPF3, ITGA11, INSYN1, ROBO3, PTX3, KLF17, SDC2

Column: 41419_2023_5985_MOESM1_ESM.pdf-1604-Symbol
Caption: SEs in S18 cells and 819 distal active SEs in S26 cells (Supplementary Fig. **S1A**)  Supplementary Materials
Genes (22): CES3, ZNF594, PTPN22, SARDH, TMEM171, PTX3, FYN, PCDHA10, IFT46, ITGA11, ROBO3, CACNG6, VWA5A, ANO2, WIPF3, IL6, NAV3, SDC2, INSYN1, H3C6, KRT81, KLF17

Column: 41419_2023_5985_MOESM1_ESM.pdf-1605-ENSG00000140368; 41419_2023_5985_MOESM1_ESM.pdf-1605-PSTPIP1
Caption: SEs in S18 cells and 819 distal active SEs in S26 cells (Supplementary Fig. **S1A**)  Supplementary Materials
Genes (24): DNAH5, GALNT18, CA12, CRYAB, CCBE1, SERPING1, CACNA1A, GEM, DIO2, KRT83, AXL, FBN2, CXCL3, NFE2, HS3ST3A1, MAP3K12, LURAP1L, IGDCC4, HOXB9, BDNF, LOX, FST, TLCD5, SULT1C2

Column: 41419_2023_5985_MOESM1_ESM.pdf-1606-ENSG00000145777; 41419_2023_5985_MOESM1_ESM.pdf-1606-TSLP
Caption: SEs in S18 cells and 819 distal active SEs in S26 cells (Supplementary Fig. **S1A**)  Supplementary Materials
Genes (24): HEG1, ADRB2, BMP4, WIPI1, TRABD2A, RAI14, GRAMD1B, PPP2R2B, FZD2, FAN1, ITGA10, ARHGAP24, IL32, PRKAB2, UBE2D4, HMGCS1, ZNF496, C1R, FRMD6, RUNX2, CACNG8, NEK3, MICAL2, UBASH3B

Column: 41419_2023_5985_MOESM1_ESM.pdf-1607-ENSG00000074527; 41419_2023_5985_MOESM1_ESM.pdf-1607-NTN4
Caption: SEs in S18 cells and 819 distal active SEs in S26 cells (Supplementary Fig. **S1A**)  Supplementary Materials
Genes (23): NEK7, IL1B, CKLF, NFIX, CNTNAP1, LRRC49, TMCC3, CTSO, RAB6B, AMIGO2, FRS3, STK39, ZCCHC24, NEK4, FBXO4, DEPP1, PLAAT3, SMAGP, PPP1R3G, NIBAN1, LRFN3, SPOCK1, CFAP263

Column: 41419_2023_5985_MOESM1_ESM.pdf-1608-ENSG00000011422; 41419_2023_5985_MOESM1_ESM.pdf-1608-PLAUR
Caption: SEs in S18 cells and 819 distal active SEs in S26 cells (Supplementary Fig. **S1A**)  Supplementary Materials
Genes (23): PPFIBP1, COMMD1, ZNF792, PAQR8, DOK1, IRS1, RABAC1, MTCL1, MPZL2, CCDC28B, RICTOR, BBOF1, RNF26, GADD45B, CDK17, RSAD1, PDIA5, TMEM267, ACO1, PKDCC, TCEA1, C1QTNF6, RAB32

Column: 41419_2023_5985_MOESM1_ESM.pdf-1609-ENSG00000166352
Caption: SEs in S18 cells and 819 distal active SEs in S26 cells (Supplementary Fig. **S1A**)  Supplementary Materials
Genes (24): NSMCE4A, INHBE, RELB, FOXD1, PTPRE, NRP1, BCL6, POLQ, VPS4A, C1S, ANKRD40, HYCC1, H2BC15, ALDOC, ZNF319, MORC2, METTL22, TGM2, COXFA4L2, GCNT1, TGFBI, ARFGAP3, UBE2Z, FBXO8

Column: 41419_2023_5985_MOESM1_ESM.pdf-1609-C11orf74
Caption: SEs in S18 cells and 819 distal active SEs in S26 cells (Supplementary Fig. **S1A**)  Supplementary Materials
Genes (25): ANKRD40, ZNF319, COXFA4L2, PTPRE, TGM2, TGFBI, NRP1, NSMCE4A, POLQ, GCNT1, FOXD1, SOD2, BCL6, METTL22, UBE2Z, ALDOC, ARFGAP3, RELB, INHBE, FBXO8, H2BC15, VPS4A, MORC2, C1S, HYCC1

Column: 41419_2023_5985_MOESM1_ESM.pdf-1610-ENSG00000082153; 41419_2023_5985_MOESM1_ESM.pdf-1610-BZW1
Caption: SEs in S18 cells and 819 distal active SEs in S26 cells (Supplementary Fig. **S1A**)  Supplementary Materials
Genes (25): DCLRE1A, IL20RB, LGMN, H2BC12, USP40, ZBTB8A, MRPS33, B4GAT1, H4C5, MACROD1, DPPA2, CACNB1, NUAK1, COPS4, PEA15, POFUT1, C9orf72, ZNF197, ZMYM1, SIX1, ACSF3, HSPA8, IL17RD, GOLGA3, HAPSTR1

Column: 41419_2023_5985_MOESM1_ESM.pdf-1611-ENSG00000150093
Caption: SEs in S18 cells and 819 distal active SEs in S26 cells (Supplementary Fig. **S1A**)  Supplementary Materials
Genes (24): PIERCE1, RAPGEF3, CD58, SEL1L3, SH3BGRL3, RIN1, PLAT, GTPBP3, ERCC2, BOLA3, BMAL2, JCAD, ZNF24, GNPTAB, CD55, NDRG1, TXNRD3, ZNF146, ITGAX, GFPT1, ZNF267, NDUFAF1, LRRC59, MAGI1

Column: 41419_2023_5985_MOESM1_ESM.pdf-1611-ITGB1
Caption: SEs in S18 cells and 819 distal active SEs in S26 cells (Supplementary Fig. **S1A**)  Supplementary Materials
Genes (25): RAPGEF3, NDUFAF1, BMAL2, GTPBP3, TXNRD3, MAGI1, CD58, ITGAX, JCAD, ZNF267, PLAT, ZNF24, ZNF146, PIERCE1, BOLA3, NOMO2, ERCC2, SH3BGRL3, CD55, GNPTAB, RIN1, SEL1L3, LRRC59, NDRG1, GFPT1

Column: 41419_2023_5985_MOESM1_ESM.pdf-1612-ENSG00000170275; 41419_2023_5985_MOESM1_ESM.pdf-1612-CRTAP
Caption: SEs in S18 cells and 819 distal active SEs in S26 cells (Supplementary Fig. **S1A**)  Supplementary Materials
Genes (23): BRIX1, CLCNKA, LDLRAD3, SPRY2, TCP11L2, TLDC2, PCK1, STK10, CEP164, ZNF134, PDCD2L, DRGX, ADI1, ZNF709, ADAMTS7, INPPL1, GNA12, PGM3, RNF39, COPS7B, RIMS1, CEP83, LDLRAD1

Column: 41419_2023_5985_MOESM1_ESM.pdf-1613-ENSG00000176658; 41419_2023_5985_MOESM1_ESM.pdf-1613-MYO1D
Caption: SEs in S18 cells and 819 distal active SEs in S26 cells (Supplementary Fig. **S1A**)  Supplementary Materials
Genes (23): CXCL10, SRGAP3, TDRD6, SULT2B1, ANKRD40CL, SYN3, HTR3E, PADI3, INPP5D, ACP3, GJB4, CAMK2B, ANKRD53, DLX6, PODNL1, PRSS16, ZNF608, AQP5, EPB41L4A, KCNQ1, MUC2, PYCARD, KANK4

Column: 41419_2023_5985_MOESM1_ESM.pdf-1614-ENSG00000215915; 41419_2023_5985_MOESM1_ESM.pdf-1614-ATAD3C
Caption: SEs in S18 cells and 819 distal active SEs in S26 cells (Supplementary Fig. **S1A**)  Supplementary Materials
Genes (23): RHOBTB2, ZNF385A, MCC, TC2N, VWA7, CCDC154, TMEM125, JOSD2, SLC44A3, FOXP2, HNF1B, KCNH2, GRHL3, PCSK5, PRODH, OAZ3, CIMAP1C, WNT10A, NOXO1, PRDM6, GPR83, EYA1, IGSF11

Column: 41419_2023_5985_MOESM1_ESM.pdf-1615-ENSG00000165092; 41419_2023_5985_MOESM1_ESM.pdf-1615-ALDH1A1
Caption: SEs in S18 cells and 819 distal active SEs in S26 cells (Supplementary Fig. **S1A**)  Supplementary Materials
Genes (23): COBL, ELAPOR1, EPHX4, COL28A1, MYLK3, PRR22, APOBR, HSH2D, NTN1, STAC3, PKD1L2, ANGPTL2, CD82, PLS1, PBX1, FBN3, TMEM14A, RNF43, ACAP3, SERPINF2, ADAMTSL5, GHRL, RASGRF2

Column: 41419_2023_5985_MOESM1_ESM.pdf-1616-ENSG00000169129; 41419_2023_5985_MOESM1_ESM.pdf-1616-AFAP1L2
Caption: SEs in S18 cells and 819 distal active SEs in S26 cells (Supplementary Fig. **S1A**)  Supplementary Materials
Genes (20): KCNK3, CALML6, SLC25A42, GBA1, PAG1, SNAI2, LIPT2, SPINT1, B3GNT3, ABHD14A, SHOX2, EXOC3L4, FSCN2, SERPINF1, CYP2R1, MFAP3L, BARX2, PDF, SHC3, CYP27A1

Column: 41419_2023_5985_MOESM1_ESM.pdf-1617-ENSG00000196421; 41419_2023_5985_MOESM1_ESM.pdf-1617-LINC00176
Caption: SEs in S18 cells and 819 distal active SEs in S26 cells (Supplementary Fig. **S1A**)  Supplementary Materials
Genes (23): CAPS2, CATSPERG, MB, CCDC191, LYSMD4, FGFR3, MCOLN3, GNG4, CPVL, MAMDC4, ARL14, SWT1, SPIRE2, ZNF641, HSD11B2, TMEM120A, MYH10, IFNLR1, ALS2CL, KRT19, TRMO, PTPRR, MINAR1

Column: 41419_2023_5985_MOESM1_ESM.pdf-1618-ENSG00000116667; 41419_2023_5985_MOESM1_ESM.pdf-1618-C1orf21
Caption: SEs in S18 cells and 819 distal active SEs in S26 cells (Supplementary Fig. **S1A**)  Supplementary Materials
Genes (24): EFR3B, ARVCF, FOS, XCL1, RAET1G, CORO2A, AP5Z1, FRAT2, RNFT2, MLC1, ARHGAP33, TTLL7, USF3, ADAP1, CREG2, PIH1D2, DBT, PRR19, COG8, MROH6, OAS1, IFI44, TMEM141, RYR2

Column: 41419_2023_5985_MOESM1_ESM.pdf-1619-ENSG00000083838; 41419_2023_5985_MOESM1_ESM.pdf-1619-ZNF446
Caption: SEs in S18 cells and 819 distal active SEs in S26 cells (Supplementary Fig. **S1A**)  Supplementary Materials
Genes (21): DOC2A, ZNF75A, SH3PXD2A, PSENEN, CD109, GEN1, PIK3C2B, SMAD6, MAST1, LPGAT1, RHBDL1, CCDC159, BKGD, MED28, CLMB, FBXO48, COQ8A, NEK11, REEP1, WWP2, PNPLA7

Column: 41419_2023_5985_MOESM1_ESM.pdf-1620-ENSG00000196705; 41419_2023_5985_MOESM1_ESM.pdf-1620-ZNF431
Caption: SEs in S18 cells and 819 distal active SEs in S26 cells (Supplementary Fig. **S1A**)  Supplementary Materials
Genes (25): RGS12, GLRX2, ZNF713, TMEM62, ATP13A1, ITGBL1, CCDC97, SMDT1, ZSWIM3, SCPEP1, TOE1, TBC1D30, SUPT20H, VSIG10, TGM1, SGK3, RHBDD3, GET4, FRY, BPNT1, ASIC3, TRMT2A, BAG1, EMP2, GMIP

Column: 41419_2023_5985_MOESM1_ESM.pdf-1621-AccID; 41419_2023_5985_MOESM1_ESM.pdf-1621-Symbol
Caption: SEs in S18 cells and 819 distal active SEs in S26 cells (Supplementary Fig. **S1A**)  Supplementary Materials
Genes (19): ADRB3, TCN1, CD7, IQCN, MMP3, HTR3A, ITGA10, CTRC, PSD4, C14orf132, COXFA4L2, TRIM54, TRIM72, SLC6A12, PPFIA4, IL1RN, NFE2, GDF15, NKAIN4

Column: 41419_2023_5985_MOESM1_ESM.pdf-1622-ENSG00000104419; 41419_2023_5985_MOESM1_ESM.pdf-1622-NDRG1
Caption: SEs in S18 cells and 819 distal active SEs in S26 cells (Supplementary Fig. **S1A**)  Supplementary Materials
Genes (22): KRCC1, GLIS1, SDC2, B3GALT4, LGI3, EOMES, MAP3K12, IFT46, EYA1, ITGAX, LRRN2, SPDYA, QRICH2, NOXO1, STRA6, ALDOC, TF, CALML6, UBE2D4, PADI3, PPP1R3G, LDLRAD1

Column: 41419_2023_5985_MOESM1_ESM.pdf-1623-ENSG00000105427; 41419_2023_5985_MOESM1_ESM.pdf-1623-CNFN
Caption: SEs in S18 cells and 819 distal active SEs in S26 cells (Supplementary Fig. **S1A**)  Supplementary Materials
Genes (21): CCDC159, GRIP2, PLIN5, MCOLN3, DDIT3, TLCD3B, IFTAP, LURAP1L, GRIK5, FYN, HMOX1, CNGB1, POLE4, BCL6, TCP11L2, TMEM171, PCSK9, DENND2A, ZSCAN26, CDA, SHISA2

Column: 41419_2023_5985_MOESM1_ESM.pdf-1624-ENSG00000256043; 41419_2023_5985_MOESM1_ESM.pdf-1624-CTSO
Caption: SEs in S18 cells and 819 distal active SEs in S26 cells (Supplementary Fig. **S1A**)  Supplementary Materials
Genes (25): PAG1, CIMAP1C, DRC3, GJB4, HMGCL, FAN1, COMMD1, ADI1, AHNAK2, CXCL8, MXD1, PIERCE1, HEXD, POPDC2, CLCNKA, GEM, C1QL1, ACSF3, CRACR2B, NEK3, RNF39, MRPS6, PPP1R13B, FIBCD1, APC2

Column: 41419_2023_5985_MOESM1_ESM.pdf-1625-ENSG00000256628; 41419_2023_5985_MOESM1_ESM.pdf-1625-ZBTB11-AS1
Caption: SEs in S18 cells and 819 distal active SEs in S26 cells (Supplementary Fig. **S1A**)  Supplementary Materials
Genes (24): HSD17B6, FNDC10, MB, MALL, DENND6B, DNAH5, ADCK1, PTMS, ANGPTL2, TGFBI, HSH2D, FRS3, H3C6, SERPINF2, ADRB2, KRT19, TMCC3, FOXD1, H2BC12, CHMP6, RBKS, GLIS2, CYB5D2, CCDC69

Column: 41419_2023_5985_MOESM1_ESM.pdf-1626-ENSG00000171045; 41419_2023_5985_MOESM1_ESM.pdf-1626-TSNARE1
Caption: SEs in S18 cells and 819 distal active SEs in S26 cells (Supplementary Fig. **S1A**)  Supplementary Materials
Genes (23): TMEM175, SPSB3, RABAC1, MXD4, GSDMD, KDM8, HINT2, TLCD5, GJA3, SWSAP1, H1-10, MORC2, SCNN1D, IRF2BP2, PITPNM2, POLD4, C1QTNF3, RNPEPL1, CDKN2C, ZCCHC24, HLA-C, GADD45B, C1R

Column: 41419_2023_5985_MOESM1_ESM.pdf-1627-ENSG00000175906; 41419_2023_5985_MOESM1_ESM.pdf-1627-ARL4D
Caption: SEs in S18 cells and 819 distal active SEs in S26 cells (Supplementary Fig. **S1A**)  Supplementary Materials
Genes (24): IL1B, GCHFR, FHL2, ANK1, AMY2B, CATSPER1, CTSD, UBXN11, DHCR7, KCTD11, RCOR2, PDLIM7, LRRC75A, JMJD8, HNRNPA1L2, TMEM125, DYRK1B, ZNF496, FTH1, ZNF688, NARF, HSPA1B, FRY, MIF

Column: 41419_2023_5985_MOESM1_ESM.pdf-1628-AccID; 41419_2023_5985_MOESM1_ESM.pdf-1628-Symbol
Caption: SEs in S18 cells and 819 distal active SEs in S26 cells (Supplementary Fig. **S1A**)  Supplementary Materials
Genes (22): GAREM2, DDX10, SWT1, USF3, PAFAH2, PPID, MYLK3, GTF2H2C, PUS10, AHCYL2, SPOCK1, PPP2R3A, PHC1, GNG4, TRMT10A, PRICKLE1, ZNF462, PPIP5K2, SGO2, MINAR1, COPG2, ZSCAN31

Column: 41419_2023_5985_MOESM1_ESM.pdf-1629-ENSG00000116199; 41419_2023_5985_MOESM1_ESM.pdf-1629-FAM20B
Caption: SEs in S18 cells and 819 distal active SEs in S26 cells (Supplementary Fig. **S1A**)  Supplementary Materials
Genes (24): GABARAPL1, AKAP11, ZC3HAV1, ATP23, LPGAT1, PUM3, UPF2, FBXO45, COG5, SLC35F5, PBX1, RPS6KC1, TBK1, DBT, AGPAT5, SLC17A5, TEAD1, NIFK, WASHC5, CCDC91, ZBTB26, PTCD2, SUCLA2, DPY19L3

Column: 41419_2023_5985_MOESM1_ESM.pdf-1630-ENSG00000167196; 41419_2023_5985_MOESM1_ESM.pdf-1630-FBXO22
Caption: SEs in S18 cells and 819 distal active SEs in S26 cells (Supplementary Fig. **S1A**)  Supplementary Materials
Genes (10): IFIH1, HDIP1, CS, GBA1, STRN, BRMS1L, MTDH, EIF2AK2, XPO5, LTN1

Column: 41419_2023_5985_MOESM1_ESM.pdf-1631-Symbol
Caption: SEs in S18 cells and 819 distal active SEs in S26 cells (Supplementary Fig. **S1A**)  Supplementary Materials
Genes (41): SRP14, HSPA6, UBC, IFI16, PABPC1, HSPA1B, RAB1B, TRIM25, MSN, PRRC2A, YBX1, UBB, EIF2S1, EZR, RPS27A, CAPRIN1, EIF2AK2, TSLIG3A, HNRNPR, DHX15, EIF2S2, G3BP1, FXR2, PRRC2C, MARK2, ATXN2L, MAP4, NPM1, LMNA, CANX, HSPA1A, ALYREF, PA2G4, RAB35, FMR1, ALDOA, OAS3, HNRNPLL, ACTA1, DDX6, CKAP5

Column: 41419_2023_5985_MOESM1_ESM.pdf-1632-FEN1
Caption: SEs in S18 cells and 819 distal active SEs in S26 cells (Supplementary Fig. **S1A**)  Supplementary Materials
Genes (47): SARS1, FKBP3, RPL31, TRMT6, EEF1D, CCT3, LIG3, RPL35, DDX21, AGO2, PABPN1, EIF4G1, CCT4, DHX36, ZC3H7A, TDRD3, LORICRIN, CSNK1E, ZFR, LSM12, SF3B3, SF3B1, HBG2, RAB2A, SPATS2L, EEF1G, HBE1, LOC102724594, SPATS2, EIF3D, EIF2A, DRG1, U2AF1, CIRBP, FBL, CSDE1, PRPF6, VAPA, FBLL1, DLG5, RAE1, RPS23, ZG16B, EPRS1, ZC3H11A, PTGES, HBG1

Column: 41419_2023_5985_MOESM1_ESM.pdf-1633-CST6
Caption: SEs in S18 cells and 819 distal active SEs in S26 cells (Supplementary Fig. **S1A**)  Supplementary Materials
Genes (41): CPA4, EFTUD2, PCDH7, FYCO1, TCP1, PRKRA, PYM1, H2AC12, PLEKHA5, PRSS1, H2AC19, HDAC1, SEPTIN14, SEPTIN2, ZNF207, APEX1, LRRC59, EEF1B2, H2AC1, VPS13C, BAZ1A, RPL39, PRSS2, PUF60, TMED10, CPS1, PPIB, CENPV, NUFIP2, SNW1, XRCC1, ARHGEF2, H2AC7, H2AC14, SEPTIN9, PKP2, H2AZ1, CPSF2, PCDH20, TARBP2, HDAC2

Column: 41419_2023_5985_MOESM1_ESM.pdf-1634-SEPTIN11
Caption: SEs in S18 cells and 819 distal active SEs in S26 cells (Supplementary Fig. **S1A**)  Supplementary Materials
Genes (24): LMAN2, ATP2A2, LMO7, DNAJC9, CKAP4, SEPTIN8, DICER1, SEPTIN6, EIF3L, SEPTIN7, HERC2, NSUN2, TPX2, NLRX1, TFAP2D, ABCF2, SNRNP200, SSR1, SMN2, KANK2, ASPRV1, POLR1C, EIF3E, CATSPERQ
